Source: Rummagene, which extracts columns of genes from supplementary tables. Genes are given as human symbols even where the study used another organism, and not in the table's order.

Genes (135): A1BG, A2M, AFM, AHSG, ALDOB, AMBP, AMY1A, APOA2, APOB, APOH, ARHGDIB, AZGP1, B2M, BASP1, BPIFB2, C3, C4A, C6orf58, CALM2, CAMP, CFB, CFL1, CFP, CORO1A, COTL1, CP, CRISP3, CRNN, CROCC, CST2, CST3, CST4, CST5, CSTA, CSTB, CTSZ, DCD, DMBT1, DPP4, DSP, EEF1B2, ENO1, FABP5, FAM3D, FCGBP, FGA, FGB, FGG, FOLR1, GAPDH, GC, GPI, GRN, GSN, H2BC3, H4C8, HBA1, HBB, HDGF, HP, HPX, IGLL5, IL1RN, JCHAIN, KIF3A, KLK1, KLK11, KNG1, KRT1, KRT13, KRT14, KRT17, KRT2, KRT4, KRT5, KRT6C, KRT9, LACRT, LCN1, LCN2, LDHA, LPO, LTF, LYPD3, LYZ, MBP, MMP9, MPO, MSMB, MUC7, MUCL1, MYH2, MYH7, MYH9, MYL1, MYOF, NCOR2, ORM1, PEBP1, PFN1, PIGR, PODXL, PPIA, PRB1, PRIM2, PSAP, S100A11, S100A12, S100A4, S100A7, S100A8, S100A9, S100P, SERPINA1, SERPINB1, SH3BGRL, SLPI, SPARCL1, SPINK5, SPRR1A, SPRR1B, SPRR3, TAS1R3, TCN1, TF, TIMP1, TMPRSS11A, TMPRSS11D, TMSB4X, TPI1, TRIM56, TXN, UBC, VIM, VTN
Column: 41598_2021_82635_MOESM1_ESM.xlsx-Sheet1-Unnamed_1
Caption: OSCC cases on LC–MS (data not presented) where 135 dysregulated salivary proteins (supplementary Table **S1**)  Supplementary Information 1

Genes (12): AHSG, AZGP1, BPIFB2, CORO1A, IGLL5, KLK1, KRT6C, LACRT, LCN2, PSAP, S100A7, S100A9
Column: 41598_2021_82635_MOESM2_ESM.docx-0-Gene_Symbol; 41598_2021_82635_MOESM2_ESM.docx-1-Protein; 41598_2021_Article_82635.nxml--Protein
Caption: Supplementary Information 2

Paper: PMC7873065
